Gene lists read by software from the paper's tables and supplementary files (Rummagene). Names were converted to human gene symbols, whatever the organism studied; row order is not kept.

Genes (11): TUBB3, RSPO2, ALDH1A1, NR0B2, NR0B1, SLC18A2, KCNJ6, SLC6A3, LMX1A, TH, NR4A2
Column: pone.0261730.s003.xlsx-Fig_7_delta_Ct-NEUROD1
Caption: housekeepers, TBP1 & HPRT1.The list of Taqman probes is shown in S2 Table while **S3 Table**  PCR data.(XLSX)  Click here for additional data file

Genes (31): TH, NR4A2, PITX3, MAP2, GFAP, EN1, GDNF, MSX2, PAX6, NEUROD1, FOXA2, EN2, DKK3, SLC6A3, WNT5A, S100B, SOX6, LMX1A, NR0B1, WNT1, NR0B2, HPRT1, ALDH1A1, TUBB3, SNCA, MSX1, NES, SLC18A2, BDNF, CALB1, OTX2
Column: pone.0261730.s002.docx-0-Unnamed_0
Caption: Ct values to housekeepers, TBP1 & HPRT1.The list of Taqman probes is shown in **S2 Table**  Taqman probes used for quantitative PCR.(DOCX)  Click here for additional data file

Genes (36): NFATC1, STAT6, SPIB, TBP, PDX1, NR1H4, ETS2, MZF1, MAFB, TAL1, MAFA, HNF4A, TCF3, YY1, CRX, HSF2, SOX4, DBP, ALDH1A1, ZNF354C, STAT5A, NR4A2, IRF8, BRCA1, FOXM1, NFIL3, CREB1, GTF2IRD1, NKX3-1, SPI1, IRF1, LEF1, TEAD1, HMGA1, RFX1, STAT4
Column: pone.0261730.s005.xlsx-Sheet1-Unnamed_1
Caption: list of putative transcription factor binding sites as indicated by MotifMap is shown in **S5 Table**  MotifMap analysis of putative transcriptional control.Genes of interest are listed at the top of each column. Pairs of columns show transcription factor and putative number of binding sites. Sites were estimated using MotifMap (http://motifmap.ics.uci.edu/). Note: Putative binding sites are not corrected for overlap or orientation.(XLSX)  Click here for additional data file

Genes (43): STAT6, SPI1, CREB1, NKX3-1, E2F1, DBP, HMX1, NR1H4, IRF8, SLC18A2, YY1, HOXA7, RUNX1, ATF2, RORA, NR4A2, IRF1, TCF3, SPIB, USF2, ETS1, TEAD1, KLF12, ATF3, MAFB, GATA2, ATF1, ETS2, ZNF354C, PDX1, IRF2, MAFA, MTF1, GATA3, SOX10, LEF1, CRX, STAT4, MZF1, TAL1, STAT3, HNF4A, STAT5A
Column: pone.0261730.s005.xlsx-Sheet1-Unnamed_3

Genes (42): TEAD1, NFATC1, MZF1, TBP, NKX3-1, OTX2, USF1, HMGA1, NKX6-1, FOXF2, MAFB, SPIB, HOXA7, IRF1, YY1, ZNF354C, TCF4, USF2, MEIS1, NR4A2, SOX4, TEF, NR1H4, MTF1, LEF1, DBP, GATA1, IL6, MAFA, SRY, SPI1, CREB1, RSPO2, CRX, SF1, KLF12, SOX2, REL, PDX1, IRF8, ETS2, STAT5A
Column: pone.0261730.s005.xlsx-Sheet1-Unnamed_5

Genes (38): MAFB, GATA2, LTF, USF2, NFATC1, GATA3, LEF1, TBX5, TEAD1, KCNJ6, HSF2, CRX, NKX3-1, CTCF, IRF8, ETS1, NR4A2, NR1H4, NR4A1, SPIB, SF1, SPI1, YY1, ETS2, STAT5A, SOX10, HNF4A, REST, IRF1, CREB1, MAFA, BRCA1, MZF1, RFX1, NFIL3, PBX1, PDX1, ZNF354C
Column: pone.0261730.s005.xlsx-Sheet1-Unnamed_7

Genes (30): TCF3, NR4A2, CREB1, CRX, GTF2IRD1, YY1, KLF12, SOX10, PDX1, TH, NFATC1, DBP, ZNF354C, IRF1, BRCA1, ETS2, ATF2, MAFB, STAT6, MZF1, USF2, LEF1, NR1H4, MAFA, ATF1, STAT3, TEAD1, HNF4A, GATA2, VSX2
Column: pone.0261730.s005.xlsx-Sheet1-Unnamed_9

Genes (18): MAFB, LEF1, ZNF354C, HNF4A, CREB1, SLC6A3, STAT3, TCF3, ETS1, GATA3, STAT1, MTF1, TEAD1, MZF1, ETS2, MAFA, SPIB, DBP
Column: pone.0261730.s005.xlsx-Sheet1-Unnamed_11

Genes (26): DBP, NKX3-1, MAFB, ZNF354C, DDC, MZF1, IRF1, PCBP1, SOX4, PDX1, IRF8, PITX3, GTF2IRD1, NR1H4, STAT1, TCF3, YY1, CRX, REST, MAFA, CREB1, NFATC1, LEF1, FOXM1, TEAD1, ETS2
Column: pone.0261730.s005.xlsx-Sheet1-Unnamed_13

Genes (32): PDX1, MZF1, CRX, SRY, YY1, TBP, IRF8, RELA, ETS2, STAT1, TFAP4, REL, LEF1, IRF1, STAT6, STAT3, NKX3-1, SPI1, STAT5A, NR1H4, BRCA1, CREB1, HOXA7, MAFA, SPIB, MAFB, TEAD1, TCF3, NFATC1, STAT4, NFKB1, USF2
Column: pone.0261730.s005.xlsx-Sheet1-Unnamed_15

Genes (31): MAFA, LEF1, GATA3, MEIS1, MZF1, HOXA7, HNF4A, SMAD3, GATA2, IRF8, STAT6, SPI1, NR4A1, SPIB, IRF1, PINK1, YY1, STAT5A, USF2, SOX10, NR1H4, CRX, ETS2, TEAD1, MAFB, KLF12, NFATC1, TBP, CREB1, ZNF354C, DBP
Column: pone.0261730.s005.xlsx-Sheet1-Unnamed_17

Genes (43): NFATC1, TCF12, SPI1, SOX10, BRCA1, MEIS3, NKX3-1, TGIF2, TBP, HOXA7, HOXA6, HNF4A, TEAD1, SPIB, MAFB, LRRK2, MAFA, RFX1, ZNF217, MYEF2, ETS2, DBP, NR4A2, TAL1, STAT5A, MTF1, MZF1, NR1H4, FOSL1, GATA3, YY1, ZNF354C, CRX, SRY, STAT6, ETS1, GATA2, PDX1, IRF8, IRF1, PKNOX1, LEF1, TGIF1
Column: pone.0261730.s005.xlsx-Sheet1-Unnamed_19

Genes (26): SPIB, RELA, SOX10, HNF4A, ETS1, PARK7, LEF1, YY1, REL, PDX1, TEAD1, STAT4, NKX3-1, NR1H4, E2F1, SPI1, ETS2, GATA3, GATA2, CREB1, MAFB, NFATC1, MAFA, TBP, NFKB1, IRF8
Column: pone.0261730.s005.xlsx-Sheet1-Unnamed_21

Genes (41): STAT3, ETS2, TCF12, STAT1, ZNF354C, STAT5A, CRX, ATF6, LEF1, HNF4A, DBP, BRCA1, NR4A2, SPIB, NFATC1, GATA2, GATA3, YY1, IL6, HINFP, MAFA, CREB1, TEAD1, TCF3, PPARA, EN1, HOXA7, GATA1, ZEB1, MAFB, IRF1, MTF1, STAT6, MZF1, KLF12, ETS1, SPI1, TERF1, USF2, STAT4, SOX10
Column: pone.0261730.s005.xlsx-Sheet1-Unnamed_23

Genes (73): IRF1, ZNF354C, KLF12, MYEF2, STAT5A, PPARG, ETS2, NR1H4, ZEB1, CTF1, RFX1, CREB1, HNF1A, TGIF1, REL, HMX3, E2F1, FOXM1, HOXA7, ETS1, HNF4A, ATF4, TRIM63, ATF2, SPI1, SOX9, CRX, MEIS3, NFATC1, MAX, NFKB1, SRF, IRF8, BRCA1, POU1F1, GTF2IRD1, USF2, STAT1, MTF1, TBP, YY1, NR6A1, HMGA1, MAFA, MAFB, IRF2, EMX2, PDX1, POU2F3, STAT6, PKNOX2, GATA3, HOXA3, DBP, NR4A2, VSX2, PCBP1, TFAP4, SPIB, HOXC12, MZF1, TEAD1, MNX1, NKX3-1, LEF1, ZNF350, PKNOX1, USF1, GATA1, HOXD3, STAT3, POU6F1, FOXA1
Column: pone.0261730.s005.xlsx-Sheet1-Unnamed_25

Genes (52): PDX1, ETS1, TBP, RFX1, SPIB, HOXB6, TAL1, MAFA, HOXA7, GTF2IRD1, HMX1, CREB1, DBP, RUNX1, HNF4A, MTF1, YY1, IRF1, STAT5A, LMO3, SF1, HMX3, HMGA1, NR4A1, MAFB, BRCA1, GATA3, SOX10, NR4A2, ZNF354C, ETS2, STAT1, TERF1, MYC, CRX, GATA2, ZNF350, TEAD1, KLF12, MZF1, SPI1, IRF8, NR1H4, HOXA13, EGR4, NKX3-1, NFE2L2, NFATC1, TCF3, LEF1, STAT6, DMRT1
Column: pone.0261730.s005.xlsx-Sheet1-Unnamed_27

Genes (27): ETS1, CRX, SOX10, MAFB, GATA3, NFATC1, ESR2, PDX1, PBX1, POU3F2, TEAD1, HNF4A, CREB1, NKX3-1, YY1, SREBF1, IRF8, ETS2, SPIB, GATA2, IRF1, PKNOX1, MAFA, HOXA7, LEF1, ZNF354C, AR
Column: pone.0261730.s005.xlsx-Sheet1-Unnamed_29

Genes (18): YY1, MZF1, MYEF2, TBP, LEF1, ATF6, TEAD1, TCF3, REST, FOXA2, ZNF354C, HNF4A, ELSPBP1, GLI2, SOX10, TBX5, GATA2, GLI3
Column: pone.0261730.s005.xlsx-Sheet1-Unnamed_31

Genes (37): PDX1, ATF6, NR4A2, STAT3, MAFA, SRY, MZF1, CREB1, STAT4, USF2, TBP, ATF1, NR4A1, ETS1, LEF1, TCF3, NR1H4, BRCA1, SPIB, STAT1, MAX, GTF2IRD1, ETS2, TEAD1, KLF12, FOXF2, SPI1, ZNF354C, NKX3-1, MAFB, STAT6, EN2, USF1, E4F1, YY1, ATF2, PITX2
Column: pone.0261730.s005.xlsx-Sheet1-Unnamed_33

Genes (45): IRF8, MYB, SPI1, PDX1, TEAD1, RUNX1, LEF1, STAT3, NR1H4, HOXA7, TGIF1, USF2, MAX, BRCA1, HNF4A, TFAP4, NR4A2, HINFP, GTF2IRD1, SPIB, MAFA, PITX3, INSM1, MAFB, SRF, SMAD3, ZNF354C, IRF1, MZF1, TCF3, YY1, HMGA1, KLF12, MEIS1, SOX10, CREB1, ETS2, NFATC1, USF1, GATA2, STAT6, DBP, STAT4, GATA3, STAT5A
Column: pone.0261730.s005.xlsx-Sheet1-Unnamed_35

Genes (58): VSX2, BRCA1, HOXD3, NKX3-1, TFAP4, NR4A2, DBP, IRF1, HOXA7, MSX1, HOXA1, MZF1, PITX3, ETS1, STAT5A, STAT3, MTF1, FOXF2, USF2, RELA, SOX2, HOXA6, CREB1, STAT4, HNF4A, GATA3, IRF8, CTCF, TBP, FLI1, PITX2, REL, GTF2IRD1, TRIM63, EGR4, MAFB, ETS2, NFKB1, ZNF354C, E2F1, PDX1, NR1H4, EBF1, SRF, MAFA, TEAD1, SPIB, HOXB6, SPI1, YY1, HMGA1, SOX4, MECP2, STAT6, KLF12, LEF1, NFATC1, STAT1
Column: pone.0261730.s005.xlsx-Sheet1-Unnamed_39

Genes (41): HOXC12, IRF1, DBP, YY1, SPIB, HOXC10, MAFA, TEAD1, SPI1, HMGA1, KLF12, NFATC1, MYEF2, CREB1, LEF1, CRX, HOXC11, NKX3-1, STAT6, CALB1, ZNF354C, NR4A2, MAFB, HOXA7, TAL1, GLI2, POU2F3, TBP, GLI1, IRF8, BRCA1, NFIL3, PDX1, TCF12, MEF2A, TCF3, CTCF, STAT5A, MZF1, GLI3, ETS2
Column: pone.0261730.s005.xlsx-Sheet1-Unnamed_41

Genes (45): IRF1, STAT3, SPIB, SPI1, SOX10, MYEF2, GATA3, HOXC4, HOXA4, PDX1, YY1, USF2, STAT4, TCF3, LMX1A, HNF4A, MEF2A, STAT6, TEAD1, GATA1, HOXA7, PHOX2B, TCF12, NR4A2, IRF2, E2F1, PHOX2A, DBP, HOXA3, GATA2, PITX2, ZNF354C, VSX2, HOXC5, ETS1, MAFB, MZF1, NKX3-1, MAFA, LEF1, CREB1, TAL1, STAT5A, ETS2, HSF1
Column: pone.0261730.s005.xlsx-Sheet1-Unnamed_43

Genes (31): GLI1, USF1, REST, FOXC1, KLF12, MZF1, BRCA1, SPIB, STAT4, AR, STAT1, TEAD1, IRF1, ZNF354C, GLI2, MAFB, USF2, ATF1, CREB1, LEF1, MTF1, ATF3, STAT3, GLI3, ETS1, MAFA, SRF, PITX3, PAX6, POU2F3, SOX10
Column: pone.0261730.s005.xlsx-Sheet1-Unnamed_45

Genes (46): SPI1, YY1, TERF1, POU2F3, BRCA1, SRF, PDX1, MAFB, GTF2IRD1, OTX2, TEAD1, FOXD1, SOX4, STAT5A, ETS2, HOXA7, EMX2, STAT1, LEF1, STAT4, ZNF350, MZF1, DBP, HNF4A, PHOX2A, MNX1, VSX2, CRX, STAT3, ZNF354C, IRF1, NFATC1, NR4A2, CREB1, GATA2, RUNX1, ETS1, GATA3, HOXA3, IRF8, SPIB, PCBP1, GATA1, STAT6, USF2, SOX10
Column: pone.0261730.s005.xlsx-Sheet1-Unnamed_47

Genes (37): RFX1, LEF1, E4F1, HNF1A, SPI1, TEAD1, MYEF2, E2F1, ETS2, STAT1, NFKB1, NR4A2, SOX4, PDX1, SPIB, NR6A1, CTF1, VSX2, MTF1, TBX5, MAF, NR1H4, MAFB, ATF6, DBP, CREB1, STAT5A, FOXM1, HOXC13, STAT6, USF2, MSX2, HOXA7, NFE2, ATF3, IRF1, FOSL1
Column: pone.0261730.s005.xlsx-Sheet1-Unnamed_49

Genes (29): CRX, CTCF, GATA3, TEAD1, STAT6, LTF, LEF1, ETS2, SPIB, IRF1, TBP, BRCA1, NR4A2, GCH1, MAFB, STAT1, SRF, HOXA7, HNF4A, ETS1, STAT3, MAFA, NR1H4, DBP, YY1, PDX1, GATA2, SOX10, NFATC1
Column: pone.0261730.s005.xlsx-Sheet1-Unnamed_51

Genes (9): SNCA, MAFA, IRF8, MAFB, E2F1, MZF1, ETS2, NFATC1, TCF3
Column: pone.0261730.s005.xlsx-Sheet1-Unnamed_53

Genes (22): REST, NR1H4, LEF1, INSM1, MTF1, TUBB3, NFKB1, PEBP1, SF1, TCF12, ATF3, MAFB, MZF1, NFE2, STAT3, RFX1, CREB1, HOXA5, MAX, ETS2, MAFA, VSX2
Column: pone.0261730.s005.xlsx-Sheet1-Unnamed_55

Genes (27): PDX1, NFATC1, STAT4, TEAD1, USF2, SOX4, SPIB, IRF1, STAT6, HOXA7, TBP, MAFA, FABP7, STAT1, ZNF354C, IRF8, LEF1, DBP, LTF, NR4A2, ETS2, ETS1, NR1H4, CRX, NKX3-1, MZF1, MAFB
Column: pone.0261730.s005.xlsx-Sheet1-Unnamed_57

Genes (43): STAT1, TEAD1, TAL1, STAT6, BRCA1, TBP, TBX5, KLF12, ETS2, REL, SPIB, MTF1, MAFB, HOXA7, CRX, PDX1, TFAP4, TCF12, IRF1, YY1, IRF8, FOXM1, SOX4, NFATC1, NR1H4, ZNF354C, MZF1, HMGA1, SPI1, E2F1, ETS1, LEF1, STAT3, USF2, FOSL1, CTCF, POU5F1, REST, TCF3, CREB1, ZEB1, FOXC1, SYP
Column: pone.0261730.s005.xlsx-Sheet1-Unnamed_59

Genes (36): PDX1, TEAD1, TBP, DMRT1, GATA2, SOX4, NR1H4, STAT4, ETS2, SPIB, RUNX1, MAFA, LEF1, TBX5, NR4A2, SPI1, ZNF354C, HMGA1, GATA3, MAFB, BRCA1, DBP, CRX, MZF1, HOXA7, HNF4A, ETS1, PTS, CTCF, NKX3-1, IRF1, YY1, USF2, CREB1, SOX10, STAT1
Column: pone.0261730.s005.xlsx-Sheet1-Unnamed_61

Genes (37): SF1, NR4A2, TCF12, NFE2, KLF12, TEAD1, MEIS1, STAT4, SPI1, HIF1A, EBF1, SPIB, ZNF354C, ETS2, TCF3, FOXA1, MZF1, IRF1, MAFA, STAT5A, STAT3, NKX3-1, HMGA1, ETS1, NR0B1, MAFB, LEF1, YY1, FOSL1, NR1H4, PDX1, IRF8, TBP, DBP, NFATC1, CRX, MECP2
Column: pone.0261730.s005.xlsx-Sheet1-Unnamed_63

Genes (35): GATA2, CRX, PDX1, SPIB, NR1H4, USF2, ELSPBP1, FOSL1, HOXD3, ETS2, TEAD1, ZNF354C, CREB1, MTF1, IRF1, MAFA, GATA3, MZF1, TCF3, HOXA1, YY1, MAFB, NR4A2, TCF12, HNF4A, HOXC9, KLF12, MAX, USF1, HOXA7, NR0B2, LEF1, TAL1, HOXA5, HNF1A
Column: pone.0261730.s005.xlsx-Sheet1-Unnamed_65

Genes (52): TBX5, SMAD3, HOXC12, MAFA, USF2, RFX1, STAT4, NFKB1, GATA2, KLF12, SPI1, STAT6, MAFB, TAL1, CTF1, TCF3, ETS1, STAT1, TFAP4, GATA3, LEF1, PDX1, NFATC1, INSM1, NR4A2, ETS2, PPARA, SOX10, SOX4, STAT5A, MTF1, STAT3, HNF4A, CREB1, SPIB, ZNF350, EGR4, SOX9, GTF2IRD1, ZNF354C, EBF1, ELSPBP1, HOXA7, DBP, TEAD1, HSF2, NR1H4, BRCA1, YY1, CRX, RORA, MZF1
Column: pone.0261730.s005.xlsx-Sheet1-Unnamed_69

Genes (40): CRX, LEF1, SOX10, ETS2, SPI1, HOXA3, STAT4, MAFA, PDX1, POU6F1, MAFB, FOXD1, SOX4, HMGA1, CREB1, STAT5A, GATA3, NFATC1, ZNF354C, TAL1, DBP, TCF3, TBP, NR4A2, MEF2A, HOXA7, HNF4A, TEAD1, BRCA1, KLF12, STAT1, GATA2, HOXC5, MZF1, YY1, IRF8, POU1F1, NKX3-1, IRF1, SPIB
Column: pone.0261730.s005.xlsx-Sheet1-Unnamed_71

Genes (41): SOX4, MAFB, POU2F3, CREB1, IRF8, SPIB, STAT3, NKX3-1, MAFA, LEF1, ZEB1, ETS2, HMGA1, MZF1, TCF12, STAT4, SPI1, TBP, TAL1, BRCA1, STAT6, CTCF, ZNF354C, TEAD1, KLF12, HOXA7, YY1, PDX1, NFATC1, HLF, HSF2, NR6A1, IRF1, HOXA6, CRX, USF2, TCF3, TFAP4, MTF1, DBP, NR4A2
Column: pone.0261730.s005.xlsx-Sheet1-Unnamed_73

Genes (43): ZNF354C, NR4A2, STAT3, STAT6, HOXA7, DBP, YY1, SPIB, MAFA, TCF3, CREB1, LEF1, USF2, MAFB, TEAD1, SPI1, IRF8, PDX1, MEF2A, REST, STAT5A, NKX3-1, NFATC1, MTF1, TEF, RUNX1, HSF1, HSF2, HNF4A, CRX, TAL1, KLF12, SOX4, MZF1, ETS2, NR1H4, SOX10, STAT4, FOXA1, GATA3, GTF2IRD1, GATA2, DKK3
Column: pone.0261730.s005.xlsx-Sheet1-Unnamed_75

Genes (46): SPIB, HNF4A, GTF2IRD1, CTCF, SRY, IRF8, CRX, MEF2A, ZNF354C, STAT4, PITX3, TFAP4, TCF3, LEF1, MZF1, TRIM63, REL, YY1, MAFA, MAFB, MYEF2, ETS1, STAT3, HOXD3, TERF1, PDX1, GATA3, ETS2, NFATC1, NKX3-1, SOX4, DKK2, IRF1, HOXA7, DBP, TEAD1, USF2, NR1H4, SPI1, RELA, TBP, NR4A2, POU1F1, TBX5, CREB1, HOXA1
Column: pone.0261730.s005.xlsx-Sheet1-Unnamed_77

Genes (45): GATA2, FOXD1, RUNX1, MEIS3, STAT6, STAT4, WIF1, TCF3, HNF4A, MTF1, PDX1, NR1H4, GATA3, HOXC5, HOXA7, KLF12, DBP, PKNOX1, TGIF2, BRCA1, TGIF1, NFATC1, NR4A2, TEAD1, ZNF354C, YY1, SPI1, VSX2, SOX10, STAT5A, LEF1, MAFB, IRF1, IRF8, SOX4, PKNOX2, TBP, SPIB, MZF1, ETS1, NKX3-1, CRX, MAFA, RFX1, CTCF
Column: pone.0261730.s005.xlsx-Sheet1-Unnamed_79

Genes (17): YY1, MAFA, NFATC1, SPIB, TEAD1, TBP, STAT6, SPI1, CREB1, ETS1, GTF2IRD1, BRCA1, MZF1, LEF1, PDX1, ZNF217, ZNF354C
Column: pone.0261730.s005.xlsx-Sheet1-Unnamed_81; pone.0261730.s005.xlsx-Sheet1-Unnamed_91

Genes (38): EGR4, CTCF, RELA, IRF1, BRCA1, NFKB1, MAFB, MZF1, ZNF350, GLI3, SREBF1, TEAD1, IRF8, GLI1, ATF6, STAT5A, TERF1, GLI2, E2F1, ETS2, DBP, ZNF354C, HNF4A, GATA2, ELK4, GATA3, RUNX1, CREB1, SPIB, STAT1, WNT1, YY1, INSM1, ATF1, STAT3, LEF1, ETS1, NR4A2
Column: pone.0261730.s005.xlsx-Sheet1-Unnamed_85

Genes (25): PDX1, GATA2, HNF4A, CRX, TBP, MZF1, TEF, NR1H4, TEAD1, STAT6, ETS2, GATA3, STAT5A, SPI1, ZEB1, TCF12, MAFA, LEF1, MAFB, TFAP4, NR4A2, HOXA7, CTCF, STAT4, SOX10
Column: pone.0261730.s005.xlsx-Sheet1-Unnamed_87

Genes (33): NFATC1, MAFA, MAFB, STAT5A, REL, TCF3, MZF1, IRF1, NFKB1, HOXA7, STAT3, SPIB, ETS2, LEF1, STAT6, STAT4, NKX3-1, CRX, SPI1, TFAP4, PDX1, RELA, SRY, USF2, IRF8, YWHAZ, NR1H4, CREB1, TEAD1, TBP, YY1, STAT1, BRCA1
Column: pone.0261730.s005.xlsx-Sheet1-Unnamed_89

Paper: PMC8700011
